Paper: PMC7322356
Source: Rummagene, which extracts columns of genes from supplementary tables. Genes are given as human symbols even where the study used another organism, and not in the table's order.

Column: main.nxml--Mutations
Genes (15): RET, SMAD4, SMO, TP53, KRAS, STK11, BRAF, JAK3, APC, MET, ATM, EGFR, FGFR1, CDKN2A, PIK3CA

Column: mmc1.docx-0-Canonical_Transcripts
Genes (50): CSF1R, FGFR2, KRAS, KIT, FGFR1, PTPN11, NOTCH1, SMO, MPL, HRAS, RET, CDH1, CDKN2A, APC, ERBB2, FBXW7, NRAS, EGFR, ALK, SRC, FGFR3, JAK3, GNAS, EZH2, HNF1A, SMAD4, TP53, RB1, PIK3CA, BRAF, SMARCB1, STK11, PTEN, ABL1, MET, VHL, ERBB4, GNA11, CTNNB1, JAK2, ATM, KDR, AKT1, IDH2, IDH1, FLT3, GNAQ, MLH1, NPM1, PDGFRA
